Paper: PMC10351046
Source: Rummagene, which extracts columns of genes from supplementary tables. Genes are given as human symbols even where the study used another organism, and not in the table's order.

Column: ml3c00231_si_001.pdf-0-Unnamed_1
Caption: ml3c00231_si_001.pdf
Genes (15): AKT1 AXL BRD4 BTK EGFR HDAC4 HDAC6 HDAC8 IDO1 NAMPT NSD2 NUCLEOLIN PAK1 SOS1 STING1

Column: ml3c00231_si_001.pdf-1-HDAC1_2_3
Caption: ml3c00231_si_001.pdf
Genes (12): AKT1 ALK AR CDK9 EZH2 FOXM1 IRAK1 RIPK2 SOS1 STAT3 TTK WDR5
